Paper: PMC7746813
Gene lists read by software from the paper's tables and supplementary files (Rummagene). Names were converted to human gene symbols, whatever the organism studied; row order is not kept.

Column: fgene-11-524258.nxml--Gene_symbol
Caption: patients with family psychiatric history. Data generation from semiconductor sequencing was listed in Supplementary **Table 1**  Fifty missense mutations identified from 98 patients with schizophrenia in the semiconductor sequencing stageDLGAP3NRXN1DLGAP2NRXN2SHANK2SHNAK2NRXN3HOMER2NLGN2DLGAP1SHANK1DLGAP4SHANK3NLGN3NLGN4XNLGN4Y
Genes (15): DLGAP1 DLGAP2 DLGAP3 DLGAP4 HOMER2 NLGN2 NLGN3 NLGN4X NLGN4Y NRXN1 NRXN2 NRXN3 SHANK1 SHANK2 SHANK3
